Paper: PMC8891553
Gene lists read by software from the paper's tables and supplementary files (Rummagene). Names were converted to human gene symbols, whatever the organism studied; row order is not kept.

Column: CPR-55-e13183-s002.docx-1-Gene_in_or_near_region
Caption: type, age, gender, and Cobb angle of the AIS patients is presented in Table **S1**  Table S1‐S4  Click here for additional data file
Genes (17): ABO AJAP1 ARF1 BCL2 BNC2 CDH13 CREB5 CSMD1 FTO KIF24 LBX1 MTMR11 NT5DC1 PAX1 PLXNA2 TBX1 UNCX
